Gene lists read by software from the paper's tables and supplementary files (Rummagene). Names were converted to human gene symbols, whatever the organism studied; row order is not kept.

Genes (100): ADGRL2, ADORA1, ADRA2A, AFF3, APOBEC3C, AREG, ARHGAP36, ARSJ, ASCL1, BAG2, BFSP2, C3orf70, C5AR2, CA8, CADPS2, CALB2, CALCR, COL6A3, CTF1, CXCL12, DLC1, DNALI1, DSCAM, EDA2R, EGR3, FCMR, FGFBP2, FHL1, FRK, GATA4, GFRA3, GJA1, GPC6, GREB1, GRIK3, GSG1L, HAS2, HERC5, HEY2, HPGD, HS6ST2, IGSF1, IL20, IL24, IRS1, KCNF1, KCNQ5, KLHL13, KLHL4, KLK10, KLK11, KRT1, KRT17, KRT6B, MAN1A1, MAT1A, MC5R, MGP, MPPED2, MSLN, MYEOV, NAV2, NECAB1, NPY1R, NPY5R, NR5A2, NRIP1, NTN1, NXPH3, OLFML3, PDLIM3, PDZK1, PEG10, PGR, PKIB, PRUNE2, PTP4A1, RAPGEFL1, RASSF2, RBM24, RERG, RGS22, SDK2, SEMA3A, SEMA6A, SGK1, SLC26A2, SLC4A10, SLC6A14, SLITRK6, SMTNL2, SULF1, SUSD3, SYTL4, SYTL5, TH, TUBA3D, TUBA3E, VXN, ZNF385B
Column: jciinsight-7-151851-s150.xlsx-Y_Mutant-Table_S3_Top_genes_overexpressed_in_MCF-7_Y537S_cells
Caption: Supplemental table 3

Genes (1241): A4GALT, ABCA12, ABCC11, ABCC2, ABCC3, ABCC4, ABCC5, ABCC6, ABCC8, ABCD1, ABCG1, ABCG2, ABHD17C, ABLIM3, ABTB1, ABTB2, ABTB3, ACACA, ACACB, ACHE, ACKR3, ACOX1, ACP7, ACSL4, ACSS3, ADAMTS13, ADAMTS9, ADAMTSL5, ADCY1, ADCY6, ADCY9, ADD3, ADGRE2, ADGRL2, ADM, ADORA1, ADRA2A, ADRA2B, AEBP1, AFAP1L2, AFF1, AFF3, AGR2, AKAP12, AKR1C3, ALAD, ALDH1L2, ALDH3B1, ALDH3B2, ALDH4A1, ALOX15, ALS2CL, AMER1, AMMECR1, AMPD1, AMPH, AMTN, AMZ1, ANGPTL4, ANK3, ANKDD1B, ANKRD13B, ANOS1, ANTXR2, ANXA1, AP1S3, APBA1, APOBEC3A, APOBEC3B, APOBEC3C, APOD, APOE, AQP3, ARAP3, ARC, AREG, ARG2, ARHGAP31, ARHGAP36, ARHGAP4, ARHGAP40, ARHGEF28, ARHGEF37, ARK2C, ARL11, ARL4D, ARMCX2, ARNT2, ARSA, ARSJ, ARTN, ASAH1, ASAP3, ASCL1, ASTL, ASTN2, ATOH8, ATOX1, ATP11A, ATP13A5, ATP2A3, ATP6V1E2, ATP7B, ATP8A1, ATP8A2, AXIN2, B3GALT4, B3GNT5, B3GNT8, B4GALNT3, B4GALT5, BAG1, BAG2, BAIAP3, BATF, BBC3, BCAM, BCAR3, BCAS1, BCAT1, BCL11B, BCL2, BCL2L1, BCL3, BDKRB2, BEND6, BFSP2, BGN, BIK, BLNK, BLOC1S1, BMF, BNIPL, BRINP2, BRINP3, BST2, BTG1, BTN3A2, BTN3A3, C12orf60, C19orf33, C1QL1, C1orf115, C1orf226, C20orf204, C20orf96, C2CD4D, C2orf72, C3orf70, C5AR1, C5AR2, C6orf132, C9orf152, CA8, CAB39L, CABYR, CACFD1, CACNA1H, CACNB2, CADPS2, CALB2, CALCR, CALD1, CAMK2N1, CAPN5, CAPS2, CARD9, CASP4, CATSPERG, CAVIN1, CBFA2T3, CBL, CBR3, CCDC15, CCDC159, CCDC28B, CCDC3, CCDC86, CCDC88A, CCDC9B, CCN5, CCNA1, CCNG2, CCNJL, CCR1, CD109, CD44, CD47, CD74, CDCA7, CDKL1, CDKL5, CDKN2B, CDKN2D, CDON, CDV3, CEACAM6, CEBPA, CEBPD, CECR2, CELSR2, CEMIP, CERS4, CFAP184, CFAP45, CFAP65, CHD7, CHGA, CHRD, CHSY1, CIB2, CITED2, CKMT1A, CKMT1B, CLASP2, CLDN23, CLDN4, CLDN9, CLEC3A, CLMP, CLSTN2, CLU, CMPK2, CNIH2, CNTNAP2, COL16A1, COL21A1, COL4A5, COL6A2, COL6A3, COLEC12, COPZ2, CORO2A, COXFA4L2, CPE, CPEB2, CPNE4, CRABP1, CRACDL, CRAT, CREB3L4, CRIM1, CRISP3, CSGALNACT1, CSNK2A1, CSNK2A3, CSTA, CTF1, CTSF, CTSH, CTSO, CUEDC1, CXADR, CXCL12, CXCR4, CXXC4, CXXC5, CYBA, CYBRD1, CYFIP2, CYP1B1, CYP27B1, CYP4B1, CYP4F11, CYP4V2, DAB2, DCAF4, DDAH2, DDHD1, DDR1, DEGS1, DEPTOR, DGKA, DGLUCY, DHRS3, DIAPH2, DLC1, DLG2, DMRTA1, DNAJC12, DNAJC4, DNALI1, DNHD1, DOCK10, DOCK4, DOCK8, DOK7, DPF3, DPH6, DPYD, DPYSL3, DRAM1, DRC3, DRD1, DRP2, DSC2, DSCAM, DSE, DTX3L, DUSP2, DUSP4, DYNLRB2, DYNLT3, DYRK1B, DYRK3, E2F5, EDA2R, EEF1A2, EFEMP1, EFHD1, EFNA1, EFR3B, EGR1, EGR3, EHD2, EHHADH, ELFN1, ELFN2, ELOVL5, EML1, ENC1, ENG, ENOX2, ENPP1, ENTPD3, ENTREP1, EPAS1, EPB41L4A, EPHA4, EPHA6, EPHA7, EPHB1, EPHB6, EPS8L1, ERBB2, ERBB4, ERG, ERVMER34-1, ETHE1, ETV2, EVA1B, EXOC3L1, FABP5, FAM107B, FAM110B, FAM110C, FAM149A, FAM167A, FAM171A1, FAM20C, FAM227A, FAM229A, FAM3B, FAM81A, FAM86B2, FANK1, FAT4, FBLIM1, FBP1, FBXO32, FCMR, FDFT1, FFAR2, FGFBP2, FGFR2, FGFRL1, FHL1, FHL2, FIGN, FJX1, FLNB, FMN1, FMNL1, FMNL2, FN1, FOXO4, FOXP2, FRAS1, FREM2, FRK, FRY, GABRB2, GALC, GALNT10, GALNT13, GALNT16, GALT, GAMT, GAS2L3, GASK1B, GATA2, GATA4, GBP2, GDPD3, GEM, GFI1, GFRA1, GFRA3, GJA1, GLA, GLRX, GLUL, GNAO1, GNAZ, GNMT, GPAT3, GPC5, GPC6, GPER1, GPR156, GPR160, GPR162, GPR68, GPRASP1, GPRASP3, GPRC5A, GPRC5B, GPX2, GPX3, GRB10, GRB7, GREB1, GREB1L, GRHL1, GRHL3, GRID1, GRIK3, GRIK4, GRIN1, GRINA, GRM4, GRN, GRPR, GSG1L, GSN, GSTM3, GUCY1A1, GULP1, H2BC11, HAP1, HAS2, HBEGF, HCAR1, HDAC4, HEATR1, HECW2, HEG1, HERC5, HERC6, HES1, HES4, HEY2, HGD, HID1, HLA-DRB5, HMGCLL1, HMGCR, HMGCS1, HOMER1, HOPX, HOXA1, HOXA11, HPDL, HPGD, HPX, HR, HRK, HS3ST3A1, HS6ST2, HS6ST3, HSD17B14, HSH2D, HTR1E, HTR7, HTRA1, HYCC1, ICAM1, ID1, ID3, IDH2, IDS, IDUA, IER2, IER3, IFI35, IFI6, IFITM1, IFNAR2, IFRD1, IGDCC3, IGF1R, IGFBP4, IGFBP6, IGFL1, IGIP, IGSF1, IGSF3, IGSF9B, IKBKE, IL11RA, IL17RC, IL1R1, IL20, IL24, IL27RA, INHA, INPP5J, INSYN1, INTS6L, INTU, IQCN, IQSEC2, IRF2BPL, IRS1, ISG15, ITGA2, ITGB6, ITPRID2, IZUMO4, JAK2, JAK3, KAT2B, KAZN, KCNB1, KCNF1, KCNH3, KCNK12, KCNK13, KCNN4, KCNQ2, KCNQ5, KCNV1, KCTD6, KDM1B, KDM7A, KHDRBS3, KIAA1958, KIF14, KIF5C, KIFC3, KISS1R, KITLG, KLF13, KLF9, KLHDC7A, KLHL13, KLHL29, KLHL35, KLHL4, KLK10, KLK11, KLRG1, KPNA3, KRT1, KRT15, KRT16, KRT17, KRT32, KRT6B, KRT6C, KRT7, KRT81, KRT86, KRTCAP3, KSR1, KYNU, L3MBTL3, LBX2, LCP1, LDAF1, LDLRAD3, LDLRAD4, LHFPL2, LHFPL6, LIF, LIMA1, LIN7A, LIPH, LITAF, LKAAEAR1, LMNTD2, LMO2, LMTK3, LMX1B, LNP1, LONRF2, LOXL2, LOXL3, LPGAT1, LRATD1, LRG1, LRIG1, LRP10, LRRC10B, LRRC26, LRRC46, LRRC56, LRRC8C, LRRN2, LXN, LYAR, LYN, LYPD1, LYPD3, LYPD6B, MAB21L4, MACF1, MAF, MAFF, MAGED4, MAGED4B, MAGIX, MALRD1, MAML2, MAN1A1, MAN1C1, MAOA, MAP2, MAP7D3, MAPK3, MAPT, MARCKS, MAT1A, MATCAP2, MB, MBNL3, MC5R, MCAM, MDGA1, MDN1, ME1, MED12L, MEGF9, MESP1, METRN, METRNL, METTL8, MEX3A, MFSD2A, MGAT4A, MGP, MICAL2, MIMS2, MKNK2, MMD, MMGT1, MMP15, MMP16, MMP17, MMP25, MOB3B, MOB3C, MORF4L2, MPP1, MPPED2, MPZL2, MRC2, MRM1, MROH6, MSLN, MSRB3, MT1F, MTSS1, MUC1, MUC3A, MUC5B, MVP, MXD3, MXD4, MYB, MYBBP1A, MYBL1, MYEOV, MYO15B, MYO1B, MYO7A, MYRIP, N4BP2L1, NAALADL2, NAGK, NAGS, NANOS1, NATD1, NAV2, NBL1, NBPF1, NCALD, NCKAP5, NCMAP, NCOA7, NDRG1, NDRG4, NEBL, NECAB1, NECTIN4, NEDD4L, NEIL1, NEIL2, NELL2, NFATC2, NFE2L3, NFIA, NHSL1, NIBAN1, NKRF, NKX2-2, NLN, NLRP1, NOS1AP, NOTCH1, NOVA1, NOX5, NOXA1, NPHP3, NPIPA7, NPNT, NPR3, NPTX1, NPY1R, NPY5R, NR4A1, NR5A2, NREP, NRIP1, NRP2, NRXN3, NSFL1C, NTN1, NTN4, NVL, NXPH3, OAS1, OCRL, ODAM, OLFML2A, OLFML3, ONECUT1, OPTN, ORAI3, OSBPL5, OSR2, OTUD6B, OTULINL, OVGP1, P2RX5, P2RX7, P2RY6, PABPC4L, PADI2, PADI3, PALLD, PALM3, PAOX, PAQR5, PAQR6, PARM1, PARP10, PARP14, PARP8, PARP9, PAX5, PBLD, PBXIP1, PCDH1, PCDH19, PCDH7, PCDH9, PCDHB4, PCDHB6, PCOLCE2, PCP4, PCSK2, PDE3B, PDE4B, PDE5A, PDE6A, PDE9A, PDLIM3, PDP2, PDZD2, PDZK1, PEG10, PELI1, PERM1, PGAP3, PGCKA1, PGM5, PGR, PHLDA1, PHLDB1, PHYH, PID1, PIK3CD, PIK3IP1, PIP4K2A, PIP4P2, PKIA, PKIB, PLA2G3, PLA2R1, PLAAT3, PLAC1, PLBD1, PLCH2, PLD1, PLEKHA4, PLEKHF1, PLEKHF2, PLEKHH1, PLEKHH2, PLIN4, PLK2, PLLP, PLPP1, PLPP2, PLPP3, PLPPR2, PLS3, PLXNA2, PLXND1, PM20D2, PMAIP1, PMEL, PMP22, PNPLA1, PNPLA3, PNPLA4, PNPLA7, PNRC1, PODXL, POLI, POLR3G, POU2F3, POU3F3, POU6F1, PPARGC1B, PPFIA4, PPFIBP2, PPM1E, PPM1K, PPP2R2C, PRAG1, PRKAA2, PRKCE, PRKD3, PRNP, PROM2, PRPH, PRRT4, PRSS23, PRSS27, PRSS8, PRUNE2, PSCA, PSD3, PSMF1, PTAFR, PTGES, PTGES3L, PTGR1, PTK6, PTP4A1, PTPRT, PXMP2, PXMP4, PYGL, PYGO1, QSER1, QTMAN, RAB20, RAB26, RAB27B, RAB32, RAB36, RAB37, RAB3B, RAB7B, RAI14, RAI2, RAMP1, RAPGEF5, RAPGEFL1, RASD1, RASGRP1, RASL10A, RASL11B, RASSF2, RASSF5, RBBP8, RBM24, RBM41, RCAN1, RDX, REEP2, REEP5, REPS2, RERG, RET, RFLNA, RFTN1, RGPD1, RGS22, RGS6, RHBDF1, RHBDL2, RHBG, RHOBTB1, RHOC, RHOD, RHOQ, RHOV, RIBC1, RILP, RIMBP3, RIMBP3B, RIMBP3C, RIMS1, RIMS4, RIN1, RIN2, RND1, RNF144B, RNF150, RNF207, RNF208, RNF223, RNF224, RPH3AL, RPL36A, RPRM, RPS6KA2, RPS6KA3, RRAS, RTL5, RTN1, RTN2, RUNDC3A, S100A14, S100A2, S100A4, S1PR3, SACK1A, SALL4, SASH1, SAT1, SATB1, SATB2, SCARA3, SCIN, SCMH1, SCML2, SDC2, SDK2, SELENBP1, SELENOP, SEMA3A, SEMA3B, SEMA3C, SEMA3F, SEMA4A, SEMA6A, SEMA6C, SERPINB5, SERPINF1, SERPINI1, SESN3, SEZ6L2, SFXN2, SGCG, SGK1, SGK3, SH2D5, SH3BP4, SH3BP5, SH3GLB2, SH3TC1, SH3TC2, SHC2, SHFL, SHISA4, SHISA8, SIAH1, SIAH2, SIK1, SINHCAF, SIPA1L2, SKP2, SLC12A4, SLC12A5, SLC16A1, SLC17A5, SLC18B1, SLC19A2, SLC22A4, SLC22A5, SLC24A3, SLC25A25, SLC25A30, SLC25A53, SLC26A1, SLC26A2, SLC27A2, SLC2A14, SLC2A3, SLC30A3, SLC34A3, SLC37A2, SLC39A14, SLC3A2, SLC43A2, SLC44A2, SLC4A10, SLC4A7, SLC5A8, SLC6A14, SLC6A20, SLC6A6, SLC7A11, SLC7A5, SLC7A8, SLC9A6, SLCO3A1, SLIT1, SLITRK4, SLITRK5, SLITRK6, SMAD6, SMARCA1, SMIM5, SMOC2, SMOX, SMPD1, SMPDL3A, SMTNL2, SNAP25, SNX24, SNX30, SOAT2, SOCS1, SOCS3, SOWAHA, SOWAHB, SPANXA1, SPANXA2, SPANXC, SPART, SPATA7, SPATS2L, SPEG, SPIRE2, SPMIP5, SPNS2, SPRED1, SPTB, SPTLC3, SQLE, SQOR, SSTR2, ST3GAL1, ST3GAL5, ST6GALNAC5, ST8SIA6, STARD4, STARD8, STC1, STEAP1, STMN3, STON1, STON2, SULF1, SUOX, SUSD2, SUSD3, SUSD4, SUSD6, SVIL, SYCE2, SYCP2, SYDE1, SYNDIG1, SYNE1, SYT17, SYT8, SYTL1, SYTL4, SYTL5, TACC1, TACSTD2, TADA2A, TAF4B, TAFA5, TASOR2, TBC1D9, TBX6, TCAF2, TCF7L2, TENT5C, TESC, TET1, TET2, TEX15, TFAP2C, TFEB, TFPI2, TFRC, TGFB1I1, TGFB2, TGFB3, TGFBR2, TGFBR3L, TGIF2, TGM1, TH, THBS1, THSD4, TIAM1, TIMM8A, TIMP3, TIPARP, TJP2, TLE2, TLE4, TLE6, TM4SF1, TMCC3, TMEM120B, TMEM132B, TMEM141, TMEM163, TMEM164, TMEM170B, TMEM178B, TMEM205, TMEM219, TMEM229B, TMEM238, TMEM40, TMEM45A, TMEM47, TMEM64, TMEM8B, TMPRSS3, TMSB15B, TMTC1, TNFRSF11B, TNFRSF13C, TNFRSF19, TNIK, TNS2, TNS3, TOM1L2, TP53INP1, TP63, TPBG, TPD52L1, TPK1, TPRG1, TRAF3, TRIM29, TRIM47, TSEN2, TSHZ3, TSKU, TSPAN1, TSPAN31, TSPAN6, TSTD1, TTC39A, TTC39B, TUBA3D, TUBA3E, TUBA4A, TUBB3, TUFT1, TYMP, TYRP1, UBASH3B, UBE2L6, UBE2QL1, UGT1A6, UGT2B15, UGT8, UMODL1, UNC5C, UPK1A, UPK2, UPK3B, UST, UTP14A, UTP20, VAMP5, VAV3, VEPH1, VGLL1, VGLL3, VIPR1, VPS35L, VPS37D, VTCN1, VTN, VWA5A, VXN, WDR17, WDR3, WDR4, WLS, WNK2, WNT2B, WNT6, XK, XYLT1, YPEL1, YPEL3, YPEL5, ZBTB33, ZBTB42, ZCCHC3, ZDBF2, ZFP36L2, ZG16B, ZIC5, ZMYND15, ZNF280C, ZNF385B, ZNF396, ZNF433, ZNF467, ZNF488, ZNF524, ZNF549, ZNF605, ZNF618, ZNF621, ZNF682, ZNF703, ZNF704, ZNF711, ZNF747, ZNF778, ZNF879, ZSWIM6
Column: jciinsight-7-151851-s148.xls-step9_y537s_wtc_regulated_genes-Table_S1_Y537S-regulated_genes
Caption: Supplemental table 1

Genes (1205): A4GALT, ABCA12, ABCC11, ABCC2, ABCC3, ABCC4, ABCC5, ABCC8, ABCD1, ABCG1, ABCG2, ABHD17C, ABLIM3, ABTB1, ABTB2, ABTB3, ACACB, ACHE, ACKR3, ACOX1, ACP7, ACSL4, ACSS3, ADAMTS9, ADAMTSL5, ADCY1, ADCY6, ADCY9, ADD3, ADGRE2, ADGRL2, ADM, ADORA1, ADRA2A, ADRA2B, AEBP1, AFAP1L2, AFF1, AFF3, AGR2, AKAP12, AKR1C3, ALAD, ALDH1L2, ALDH3B1, ALDH3B2, ALDH4A1, ALOX15, ALS2CL, AMER1, AMMECR1, AMPD1, AMPH, AMTN, AMZ1, ANGPTL4, ANK3, ANKDD1B, ANKRD13B, ANOS1, ANTXR2, ANXA1, AP1S3, APOBEC3B, APOBEC3C, APOD, APOE, AQP3, ARAP3, ARC, AREG, ARG2, ARHGAP31, ARHGAP36, ARHGAP4, ARHGAP40, ARHGEF28, ARHGEF37, ARK2C, ARL11, ARL4D, ARMCX2, ARNT2, ARSA, ARSJ, ARTN, ASAH1, ASCL1, ASTL, ASTN2, ATOH8, ATOX1, ATP11A, ATP13A5, ATP2A3, ATP6V1E2, ATP7B, ATP8A1, ATP8A2, AXIN2, B3GNT5, B3GNT8, B4GALNT3, B4GALT5, BAG1, BAG2, BAIAP3, BATF, BBC3, BCAM, BCAR3, BCAS1, BCAT1, BCL11B, BCL2, BCL2L1, BCL3, BDKRB2, BEND6, BFSP2, BGN, BIK, BLNK, BLOC1S1, BMF, BNIPL, BRINP2, BRINP3, BST2, BTG1, BTN3A2, BTN3A3, C12orf60, C19orf33, C1QL1, C1orf115, C1orf226, C20orf204, C20orf96, C2CD4D, C2orf72, C3orf70, C5AR1, C5AR2, C6orf132, C9orf152, CA8, CAB39L, CABYR, CACNA1H, CACNB2, CADPS2, CALCR, CALD1, CAMK2N1, CAPN5, CAPS2, CARD9, CASP4, CATSPERG, CAVIN1, CBFA2T3, CBL, CBR3, CCDC15, CCDC159, CCDC28B, CCDC3, CCDC86, CCDC88A, CCDC9B, CCN5, CCNA1, CCNG2, CCNJL, CCR1, CD109, CD44, CD47, CD74, CDCA7, CDKL1, CDKL5, CDKN2B, CDKN2D, CDON, CDV3, CEACAM6, CEBPA, CEBPD, CECR2, CELSR2, CEMIP, CERS4, CFAP184, CFAP45, CFAP65, CHD7, CHRD, CHSY1, CIB2, CITED2, CKMT1A, CKMT1B, CLASP2, CLDN23, CLDN4, CLDN9, CLEC3A, CLMP, CLSTN2, CLU, CMPK2, CNIH2, COL16A1, COL21A1, COL4A5, COL6A2, COL6A3, COLEC12, COPZ2, CORO2A, COXFA4L2, CPE, CPEB2, CPNE4, CRABP1, CRACDL, CRAT, CREB3L4, CRISP3, CSGALNACT1, CSNK2A1, CSNK2A3, CSTA, CTF1, CTSF, CTSH, CUEDC1, CXADR, CXCL12, CXCR4, CXXC4, CXXC5, CYBA, CYBRD1, CYFIP2, CYP1B1, CYP27B1, CYP4B1, CYP4F11, CYP4V2, DAB2, DCAF4, DDHD1, DEGS1, DEPTOR, DGKA, DGLUCY, DHRS3, DIAPH2, DLC1, DLG2, DMRTA1, DNAJC12, DNAJC4, DNALI1, DNHD1, DOCK10, DOCK4, DOCK8, DOK7, DPF3, DPH6, DPYD, DPYSL3, DRAM1, DRC3, DRD1, DRP2, DSC2, DSCAM, DSE, DTX3L, DUSP2, DUSP4, DYNLRB2, DYNLT3, DYRK3, E2F5, EDA2R, EEF1A2, EFEMP1, EFHD1, EFNA1, EFR3B, EGR1, EGR3, EHD2, EHHADH, ELFN1, ELFN2, ELOVL5, EML1, ENC1, ENG, ENOX2, ENPP1, ENTPD3, ENTREP1, EPAS1, EPB41L4A, EPHA4, EPHA6, EPHA7, EPHB1, EPS8L1, ERBB2, ERBB4, ERG, ERVMER34-1, ETHE1, ETV2, EVA1B, EXOC3L1, FABP5, FAM107B, FAM110B, FAM110C, FAM149A, FAM167A, FAM171A1, FAM227A, FAM229A, FAM3B, FAM81A, FAM86B2, FANK1, FAT4, FBLIM1, FBP1, FBXO32, FCMR, FDFT1, FFAR2, FGFBP2, FGFR2, FGFRL1, FHL1, FHL2, FIGN, FJX1, FLNB, FMN1, FMNL1, FMNL2, FN1, FOXO4, FOXP2, FRAS1, FREM2, FRK, FRY, GABRB2, GALC, GALNT10, GALNT13, GALNT16, GALT, GAMT, GAS2L3, GASK1B, GATA2, GATA4, GBP2, GDPD3, GEM, GFI1, GFRA1, GFRA3, GJA1, GLA, GLRX, GLUL, GNAO1, GNAZ, GNMT, GPAT3, GPC5, GPC6, GPER1, GPR156, GPR160, GPR162, GPR68, GPRASP1, GPRASP3, GPRC5A, GPRC5B, GPX2, GPX3, GRB10, GRB7, GREB1, GREB1L, GRHL1, GRHL3, GRID1, GRIK3, GRIK4, GRIN1, GRINA, GRM4, GRN, GRPR, GSG1L, GSN, GSTM3, GUCY1A1, GULP1, GVQW3, H2BC11, H2BC8, HAP1, HAS2, HBEGF, HCAR1, HDAC4, HEATR1, HECW2, HEG1, HERC5, HERC6, HES1, HES4, HEY2, HGD, HID1, HLA-DRB5, HMGCLL1, HMGCR, HMGCS1, HOMER1, HOPX, HOXA1, HOXA11, HPDL, HPGD, HPX, HR, HRK, HS3ST3A1, HS6ST2, HS6ST3, HSD17B14, HSH2D, HTR1E, HTR7, HTRA1, HYCC1, ICAM1, ID1, IDH2, IDS, IDUA, IER2, IFI35, IFI6, IFITM1, IFNAR2, IFRD1, IGDCC3, IGF1R, IGFBP4, IGFBP6, IGFL1, IGIP, IGSF1, IGSF3, IGSF9B, IKBKE, IL11RA, IL17RC, IL1R1, IL20, IL24, IL27RA, INHA, INPP5J, INSYN1, INTS6L, INTU, IQCN, IQSEC2, IRF2BPL, IRS1, ISG15, ITGA2, ITGB6, ITPRID2, IZUMO4, JAK2, JAK3, KAT2B, KAZN, KCNB1, KCNF1, KCNH3, KCNK12, KCNK13, KCNN4, KCNQ5, KCNV1, KCTD6, KDM1B, KDM7A, KHDRBS3, KIAA1958, KIF14, KIFC3, KISS1R, KITLG, KLF9, KLHDC7A, KLHL13, KLHL29, KLHL35, KLHL4, KLK10, KLK11, KLRG1, KPNA3, KRT1, KRT15, KRT16, KRT17, KRT32, KRT6B, KRT6C, KRT7, KRT81, KRT86, KRTCAP3, KSR1, KYNU, L3MBTL3, LBX2, LCP1, LDAF1, LDLRAD3, LDLRAD4, LHFPL2, LHFPL6, LIF, LIMA1, LIN7A, LIPH, LITAF, LKAAEAR1, LMO2, LMTK3, LMX1B, LNP1, LOC102724428, LOC122526780, LONRF2, LOXL2, LOXL3, LPGAT1, LRATD1, LRG1, LRIG1, LRP10, LRRC10B, LRRC26, LRRC46, LRRC8C, LRRN2, LXN, LYAR, LYN, LYPD1, LYPD3, LYPD6B, MAB21L4, MACF1, MAF, MAFF, MAGED4, MAGED4B, MAGIX, MALRD1, MAML2, MAN1A1, MAN1C1, MAOA, MAP2, MAP7D3, MAPK3, MARCHF2, MARCKS, MAT1A, MATCAP2, MB, MBNL3, MC5R, MCAM, MDGA1, MDN1, ME1, MED12L, MEGF9, MESP1, METRN, METTL8, MEX3A, MFSD2A, MGAT4A, MGP, MICAL2, MIMS2, MISP3, MKNK2, MMD, MMGT1, MMP15, MMP16, MMP17, MMP25, MOB3B, MOB3C, MORF4L2, MPP1, MPPED2, MPZL2, MRC2, MSLN, MSRB3, MT1F, MTSS1, MUC1, MUC3A, MUC5B, MVP, MXD3, MXD4, MYB, MYBBP1A, MYBL1, MYEOV, MYO15B, MYO1B, MYO7A, MYRIP, N4BP2L1, NAALADL2, NAGK, NAGS, NANOS1, NATD1, NAV2, NBPF1, NCALD, NCKAP5, NCMAP, NCOA7, NDRG1, NDRG4, NEBL, NECAB1, NECTIN4, NEDD4L, NEIL1, NEIL2, NELL2, NFATC2, NFE2L3, NFIA, NHSL1, NIBAN1, NKRF, NKX2-2, NLN, NLRP1, NOS1AP, NOTCH1, NOVA1, NOXA1, NPHP3, NPIPA7, NPNT, NPR3, NPTX1, NPY1R, NPY5R, NR4A1, NR5A2, NREP, NRIP1, NRP2, NRXN3, NSFL1C, NTN1, NTN4, NVL, NXPH3, OAS1, OCRL, ODAM, OLFML2A, OLFML3, ONECUT1, OPTN, ORAI3, OSBPL5, OSR2, OTUD6B, OTULINL, OVGP1, P2RX5, P2RX7, P2RY6, PABPC4L, PADI2, PALLD, PALM3, PALS2, PAOX, PAQR5, PAQR6, PARM1, PARP10, PARP14, PARP8, PARP9, PAX5, PBLD, PBXIP1, PCDH1, PCDH19, PCDH7, PCDH9, PCDHB4, PCDHB6, PCOLCE2, PCP4, PCSK2, PDE3B, PDE4B, PDE5A, PDE6A, PDE9A, PDLIM3, PDP2, PDZD2, PDZK1, PEG10, PELI1, PERM1, PGAP3, PGCKA1, PGM5, PGR, PHLDA1, PHLDB1, PHYH, PID1, PIK3CD, PIK3IP1, PIP4K2A, PIP4P2, PKIA, PKIB, PLA2G3, PLA2R1, PLAAT3, PLAC1, PLBD1, PLD1, PLEKHA4, PLEKHF1, PLEKHF2, PLEKHH1, PLEKHH2, PLIN4, PLK2, PLLP, PLPP1, PLPP2, PLPP3, PLPPR2, PLS3, PLXNA2, PLXND1, PM20D2, PMAIP1, PMEL, PMP22, PNPLA1, PNPLA3, PNPLA4, PNPLA7, PNRC1, PODXL, POLI, POLR3G, POU2F3, POU3F3, POU6F1, PPARGC1B, PPFIA4, PPFIBP2, PPM1E, PPM1K, PPP2R2C, PRAG1, PRKAA2, PRKCE, PRKD3, PRNP, PROM2, PRPH, PRRT1B, PRRT4, PRSS23, PRSS27, PRSS8, PRUNE2, PSCA, PSD3, PSMF1, PTAFR, PTGES, PTGES3L, PTGR1, PTK6, PTP4A1, PTPRT, PXMP2, PXMP4, PYGL, PYGO1, QSER1, QTMAN, RAB20, RAB26, RAB27B, RAB32, RAB36, RAB37, RAB3B, RAB7B, RAI14, RAI2, RAMP1, RAPGEF5, RAPGEFL1, RASD1, RASGRP1, RASL10A, RASL11B, RASSF2, RASSF5, RBBP8, RBM24, RBM41, RCAN1, RDX, REEP2, REEP5, REPS2, RERG, RET, RFTN1, RGPD1, RGS22, RGS6, RHBDF1, RHBDL2, RHBG, RHOBTB1, RHOC, RHOD, RHOQ, RHOV, RIBC1, RIMBP3, RIMBP3B, RIMBP3C, RIMS1, RIMS4, RIN1, RIN2, RND1, RNF144B, RNF150, RNF207, RNF208, RNF223, RNF224, RPL36A, RPRM, RPS6KA2, RPS6KA3, RRAS, RTL5, RTN1, RTN2, RUNDC3A, S100A14, S100A2, S100A4, S1PR3, SACK1A, SALL4, SASH1, SAT1, SATB1, SATB2, SCARA3, SCIN, SCMH1, SCML2, SDC2, SDK2, SELENBP1, SELENOP, SEMA3A, SEMA3B, SEMA3C, SEMA3F, SEMA4A, SEMA6A, SEMA6C, SEPTIN3, SEPTIN6, SERPINB5, SERPINI1, SESN3, SEZ6L2, SFXN2, SGCG, SGK1, SGK3, SH2D5, SH3BP4, SH3BP5, SH3GLB2, SH3TC1, SH3TC2, SHC2, SHFL, SHISA4, SHISA8, SIAH1, SIAH2, SIK1, SIPA1L2, SKP2, SLC12A4, SLC12A5, SLC17A5, SLC18B1, SLC19A2, SLC22A4, SLC22A5, SLC24A3, SLC25A25, SLC25A30, SLC25A53, SLC26A1, SLC26A2, SLC27A2, SLC2A14, SLC2A3, SLC30A3, SLC34A3, SLC37A2, SLC39A14, SLC3A2, SLC44A2, SLC4A10, SLC4A7, SLC6A14, SLC6A20, SLC6A6, SLC7A11, SLC7A5, SLC7A8, SLC9A6, SLCO3A1, SLIT1, SLITRK4, SLITRK5, SLITRK6, SMAD6, SMARCA1, SMIM5, SMOC2, SMOX, SMPD1, SMPDL3A, SMTNL2, SNAP25, SNX24, SNX30, SOAT2, SOCS1, SOCS3, SOWAHA, SOWAHB, SPANXA1, SPANXA2, SPANXC, SPART, SPATA7, SPATS2L, SPEG, SPIRE2, SPMIP5, SPNS2, SPRED1, SPTB, SPTLC3, SQLE, SQOR, SSTR2, ST3GAL1, ST3GAL5, ST6GALNAC5, ST8SIA6, STARD4, STARD8, STC1, STEAP1, STMN3, STON1, STON2, SULF1, SUOX, SUSD2, SUSD3, SUSD4, SUSD6, SVIL, SYCE2, SYCP2, SYDE1, SYNDIG1, SYNE1, SYT17, SYT8, SYTL1, SYTL4, SYTL5, TACC1, TACSTD2, TAF4B, TAFA5, TASOR2, TBC1D9, TBX6, TCAF2, TCF7L2, TENT5C, TESC, TET1, TET2, TEX15, TFAP2C, TFEB, TFPI2, TFRC, TGFB1I1, TGFB2, TGFB3, TGFBR2, TGFBR3L, TGIF2, TGM1, TH, THBS1, THSD4, TIAM1, TIMM8A, TIMP3, TIPARP, TJP2, TLE2, TLE4, TLE6, TM4SF1, TMCC3, TMEM120B, TMEM132B, TMEM141, TMEM163, TMEM164, TMEM170B, TMEM178B, TMEM205, TMEM219, TMEM229B, TMEM238, TMEM40, TMEM45A, TMEM47, TMEM64, TMEM8B, TMPRSS3, TMSB15B, TMSB15C, TMTC1, TNFRSF11B, TNFRSF13C, TNFRSF19, TNIK, TNS2, TNS3, TOM1L2, TP53INP1, TP63, TPD52L1, TPK1, TPRG1, TRAF3, TRIM29, TRIM47, TSEN2, TSHZ3, TSKU, TSPAN1, TSPAN31, TSPAN6, TSTD1, TTC39A, TTC39B, TUBA3D, TUBA3E, TUBA4A, TUBB3, TUFT1, TYMP, TYRP1, UBASH3B, UBE2L6, UBE2QL1, UGT1A6, UGT8, UMODL1, UNC5C, UPK1A, UPK2, UST, UTP14A, UTP20, VAMP5, VAV3, VEPH1, VGLL1, VGLL3, VIPR1, VPS35L, VPS37D, VTCN1, VTN, VWA5A, VXN, WDR17, WDR3, WDR4, WLS, WNK2, WNT2B, WNT6, XK, XYLT1, YPEL1, YPEL3, YPEL5, ZBTB33, ZBTB42, ZCCHC3, ZFP36L2, ZIC5, ZMYND15, ZNF280C, ZNF385B, ZNF396, ZNF433, ZNF467, ZNF488, ZNF524, ZNF549, ZNF605, ZNF618, ZNF621, ZNF682, ZNF703, ZNF704, ZNF711, ZNF747, ZNF778, ZNF879, ZSWIM6
Column: jciinsight-7-151851-s148.xls-step9_y537s_wtc_regulated_genes-Unnamed_1
Caption: Supplemental table 1

Paper: PMC9536271 (part 1 of 2)
